Paper: PMC6420031
Gene lists read by software from the paper's tables and supplementary files (Rummagene). Names were converted to human gene symbols, whatever the organism studied; row order is not kept.

Column: pone.0213469.s013.xlsx-Tabelle1-Gene_names
Caption: Upregulated DE proteins after treatment with Xanthohumol C.(XLSX)  Click here for additional data file
Genes (359): AAAS, ABCB6, ABCB8, ABCC1, ACADVL, ACSL1, ACSL3, ADAM17, ADGRG1, ADIPOR1, AGPAT5, AGR2, ALG2, ALG5, AP2S1, APLP2, APP, ARHGEF2, ARMCX3, ASNS, ASPH, ATAD1, ATP6AP1, ATP6AP2, B2M, BAG2, BCAP29, BNIP1, BRI3BP, BSG, BUD23, C19orf25, C8orf33, CANX, CBLL1, CBR4, CCDC47, CCDC59, CCPG1, CD55, CDK2, CDK5RAP3, CEBPB, CHD2, CHPF, CKAP4, CLCC1, CLGN, CLSTN1, CMSS1, COMMD8, CPD, CPE, CPPED1, CRELD1, CST3, CTSL, CYP4F11, CYP51A1, DAG1, DDOST, DDRGK1, DDX18, DERL1, DHRS1, DHRS2, DHRS7B, DHX33, DMAC2, DNAJB11, DNAJC1, DNAJC10, DNAJC3, DPAGT1, DPM3, DYM, EMC1, EMC3, EMC4, EMC6, EPB41, ERLEC1, ERN1, ERP44, ESRP1, ESYT1, FAM234A, FAR1, FKBP11, FNDC3A, FNTA, GABARAPL2, GDF15, GNL2, GNL3, GOLGA5, GOPC, GPAA1, GPRC5C, GPT2, GTPBP2, GZF1, HERPUD1, HLA-A, HMG20A, HMOX1, HPDL, HSD17B12, HSD17B8, HSP90B1, HSPA13, HSPA5, HYOU1, IFRD1, IGF2R, IGFBP2, IKBIP, INTS10, IRF2BP2, ITM2B, JUNB, KDSR, KIF23, LAMA5, LAMB1, LAMB2, LAMC1, LBR, LDLR, LEMD2, LEMD3, LGALS8, LMAN1, LMAN2, LONP1, LRP11, LRRC59, LRRFIP2, LTBR, LTV1, MAGT1, MANF, MAP2, MARCKS, MARS2, MBLAC2, MCUB, MCUR1, MDC1, MDK, ME2, MECR, MGA, MIA3, MLEC, MLH1, MMGT1, MOGS, MPZL1, MREG, MRPL35, MRPL51, MRPS12, MRPS15, MRPS21, MT-ND1, MTA3, MTDH, MTHFD1L, MTHFD2, MTX3, NBAS, NCOA3, NDUFAF4, NDUFAF7, NDUFB3, NDUFB8, NEU1, NFXL1, NIBAN1, NKAP, NOL7, NPC2, NSA2, NUCB2, NUP210, ODR4, ORMDL3, OS9, OSBP, OSTC, PCDH1, PCDHA6, PCK2, PDIA3, PDIA4, PDIA5, PDIA6, PDP1, PGRMC2, PHF3, PHIP, PI4K2A, PIGK, PIGM, PIGS, PIGT, PIP4P1, PIP5K1A, PIR, PLOD1, PNPLA8, POLR1B, POLR1E, POR, PPIB, PPP1R11, PREB, PRNP, PRSS8, PSAT1, PSIP1, PTGFRN, PUM3, PYCR1, RAB1A, RAB24, RAB2A, RAB2B, RAB5A, RAB6A, RABAC1, RACGAP1, RAI1, RALB, RCL1, RDH11, RDH14, REEP4, REEP6, RMP64, RNASEH1, RNF149, RPF1, RPL7L1, RPN1, RPN2, RRP36, RTN3, SCARB1, SCD, SDF2L1, SEC11A, SEC11C, SEC22B, SEC24D, SEC61A1, SEC61B, SEC62, SEC63, SEL1L, SEL1L3, SEMA5B, SERINC1, SEZ6L2, SFXN2, SFXN4, SHMT2, SIL1, SLC1A5, SLC25A15, SLC25A17, SLC25A19, SLC25A32, SLC27A2, SLC2A1, SLC30A1, SLC35F6, SLC37A4, SLC38A2, SLC39A7, SLC3A2, SLC4A7, SLC7A1, SLC7A11, SLC7A5, SLFN5, SLU7, SMAD1, SMC6, SMIM20, SNX4, SOAT1, SPCS1, SPCS2, SPINT2, SQSTM1, SRBD1, SRFBP1, SRPRA, SRPRB, SSR1, SSR4, STC2, STT3A, STT3B, STX17, STX5, STX8, SVIL, SYVN1, TBL2, TBXT, TCEA1, TECR, TEX264, TFRC, THBS1, TIMM21, TIMM22, TMA16, TMCO1, TMED10, TMED3, TMED9, TMEM126A, TMEM168, TMEM214, TMEM33, TMEM41B, TMEM43, TMEM59, TMPO, TNFRSF10A, TNFRSF10B, TOMM5, TRAM1, TRIM27, TRMT10A, TSKU, UBL3, UBXN4, UFL1, UFSP2, UTP23, VGF, VKORC1L1, VMP1, VRK1, WDR89, YIPF5, ZBTB21, ZMPSTE24, ZMYM4, ZNF184, ZNF280C, ZNF346, ZNF667, ZNF771

Column: pone.0213469.s015.xlsx-Tabelle1-Gene_names
Caption: as the mean (± 1 SD) and further categorized as: upregulated or downregulated proteins (S6–**S9**)  Upregulated DE proteins after treatment with Xanthohumol.(XLSX)  Click here for additional data file
Genes (33): ARHGAP39, ATAD2, AURKB, BUD23, CA12, CDK1, CKS2, COX6A1, CTSC, CYP1A1, DHRS2, DHTKD1, FREM2, KIF23, KIFC1, LAMB1, MCM2, MCM3, MCM4, MCM7, MKI67, NSD2, PBK, PCLAF, POLD2, PRC1, RACGAP1, SAP130, SUN2, TBXT, TPX2, UBE2T, UHRF1

Column: pone.0213469.s012.xlsx-Tabelle1-Gene_names
Caption: as the mean (± 1 SD) and further categorized as: upregulated or downregulated proteins (**S6**)  Downregulated DE proteins after treatment with Xanthohumol C.(XLSX)  Click here for additional data file
Genes (365): AACS, AAMP, ABCF3, ABR, ACLY, ACTR1A, ADI1, ADIRF, ADSL, AGL, AK1, AKR1C1, AKT1, AKT1S1, ALAD, ALDH16A1, ALG13, ANXA6, ANXA9, APEH, APPL2, ARAP1, ARFGAP2, ARFIP1, ARFIP2, ARHGAP17, ARHGAP35, ARHGDIA, ARL2, ARPC5, ARRB1, ASMTL, ATIC, ATOX1, ATXN10, ATXN3, AVL9, BAD, BCAM, BCAR1, BCAS1, BID, BKGD, BLVRA, BRAT1, BRMS1L, BROX, BTF3, BZW1, CAB39, CAMSAP3, CAP1, CAP2, CAPN1, CAPNS1, CASP6, CASP7, CAST, CBFB, CCDC6, CD2AP, CDC37, CDC42BPG, CDK4, CDK5, CELSR2, CENPF, CERT1, CHMP4B, CLIC3, CLUH, CNN2, COMT, COPS7A, CORO1B, CORO7, CREBBP, CRIP2, CRKL, CROT, CSK, CSRP1, DCPH1, DCTN1, DDAH1, DDAH2, DNM2, DOP1B, DPP3, DPP7, DSP, DSTN, DTNA, DTX3L, E4F1, EEF1A2, EEF2, EFHD1, EIF2AK2, EIF4A2, ELAPOR1, ELP1, EML4, EPB41L1, EPM2AIP1, EPS15L1, EPS8L1, ERCC2, EVPL, EZR, FASN, FBP1, FBXL18, FDFT1, FKBP1A, FLNA, FLNB, FOXP4, FSCN1, FTH1, FTL, FXYD3, GAK, GAMT, GATA3, GBE1, GCAT, GDI1, GET4, GGA2, GGCT, GIPC1, GOLM1, GOLPH3, GPD1L, GREB1, GRK2, GSN, GSS, GYG1, GYS1, HEATR6, HECTD1, HECTD3, HERC4, HID1, HOOK2, HS2ST1, HSPB1, HSPB8, HTT, IFI35, IGFBP5, IGSF3, ILK, IMPACT, INPP5K, INPPL1, IPO4, IRF9, ISG15, IST1, ISYNA1, ITPK1, KEAP1, KIAA1671, KIF1C, KIF20A, KLC2, KYNU, LASP1, LCP1, LMCD1, LMO7, LPP, LRPAP1, LRRC41, LXN, LYPLA2, LYSMD2, MAP1S, MAP2K1, MAP2K3, MAPK3, MAPKAPK2, MB, MCM3AP, MINK1, MISP, MLPH, MRTFB, MTCL2, MTPN, MVP, MYH14, MYH9, MYL6, NADSYN1, NCDN, NCOR2, NENF, NFKB1, NFKB2, NHERF1, NHERF2, NIBAN2, NOTCH1, NQO1, NR3C1, NRBP1, NUBP1, NUBP2, NUCB1, NUDT16, NUDT16L1, OAS1, OAS3, OCIAD2, OCRL, OGFR, OTUB1, OXR1, PAFAH1B2, PAK2, PARP4, PBDC1, PCLAF, PDCD6IP, PDCL3, PDLIM5, PEX19, PHLDA3, PHPT1, PI4KB, PIH1D1, PITPNA, PKD1, PKM, PKN1, PLCG1, PLIN3, PLPBP, PLS3, PLSCR1, PML, PPAT, PPIP5K2, PPL, PPP1R13L, PPP5C, PPP6C, PPT1, PREPL, PREX1, PRKCD, PRKCSH, PRKD2, PRODH, PRPS1, PRRC2B, PSME1, PSTPIP2, PTDSS1, PTPN6, PTRHD1, PXN, PYCARD, QPRT, RABEP1, RABL6, RANBP9, RBX1, RELA, RFX7, RHPN2, RNF14, RRM1, RRM2, RRM2B, S100A13, S100A16, S100P, SAMHD1, SCRN1, SCYL2, SDF4, SELENBP1, SERPINB5, SH3GLB1, SLC12A2, SLC26A2, SLC44A2, SNAP23, SNX1, SNX6, SSH3, ST14, STAP2, STARD10, STAT1, STAT3, STEEP1, STK10, SULT2B1, SUMO3, SYAP1, SYTL2, TARBP2, TAX1BP3, TBC1D15, TBCD, TBXT, TCAF1, TELO2, TFAP2A, TFF1, TK1, TLE3, TMSB10, TMSB4X, TOLLIP, TOM1L2, TP53I3, TPD52L1, TPD52L2, TPM3, TPM4, TPRN, TPX2, TRAFD1, TRAPPC4, TRIM25, TRIM3, TRIM4, TRIP6, TSC22D4, TUBA1B, TUBA1C, TUBB, TUBB3, TUBB4B, TUBB6, TXNRD2, UBAP2, UBE2Z, UBE3C, UGT2B15, UNC13D, UNC45A, UROD, VASP, VAV2, VCL, VPS36, VPS4A, VPS50, WDR1, WDR44, WDR59, ZFYVE21, ZMYM3, ZNF185, ZNF552, ZYX, ZZEF1

Column: pone.0213469.s014.xlsx-Tabelle1-Gene_names
Caption: Downregulated DE proteins after treatment with Xanthohumol.(XLSX)  Click here for additional data file
Genes (41): AGR2, AKR1C1, AKR1C2, ASNS, BCAS1, CBR3, CRABP1, DTX3L, GCLC, GCLM, GDF15, GSN, HMGCS1, HMOX1, IFRD1, IRF9, ISG15, ISG20L2, LASP1, LMCD1, LXN, MVP, NAMPT, NDUFAF1, NQO1, OAS1, OAS3, PARP9, S100P, SERPINB5, SNIP1, SQSTM1, SRXN1, STAT1, TBXT, TMED5, TUBB3, TXNRD1, UGDH, UGT2B15, VGF
